Gene lists read by software from the paper's tables and supplementary files (Rummagene). Names were converted to human gene symbols, whatever the organism studied; row order is not kept.

Genes (20): AKT1, BCL2, BMPR2, CCND1, CDKN1A, ESR1, HDAC2, IGF1R, JAG1, KAT2B, MMP2, MMP9, MTOR, MYC, PDCD4, PTEN, PTGS2, SOCS3, TGFBR2, VEGFA
Column: ijms-23-01314.nxml--Target_Symbol
Caption: CCND1, PTEN, CDKN1A, ESR1, HDAC2, JAG1, KAT2B, MMP2, MMP9, MTOR, PDCD4, PTGS2, and SOCS3 (**Table A1**)  MicroRNA (miRNA)–target relationships in shear stress-induced EC-sEVsMYCVEGFAIGF1RTGFBR2AKT1BCL2BMPR2CCND1PTENCDKN1AESR1HDAC2JAG1KAT2BMMP2MMP9MTORPDCD4PTGS2SOCS3

Paper: PMC8836123
